Paper: PMC9666972
Gene lists read by software from the paper's tables and supplementary files (Rummagene). Names were converted to human gene symbols, whatever the organism studied; row order is not kept.

Column: 12979_2022_310_MOESM2_ESM.docx-0-ID
Caption: Supplementary Material 2
Genes (13): MICA HLA-A HLA-DOB HLA-B HLA-DRA HLA-G HLA-E HLA-F HLA-DRB1 MICB HLA-DQB1 HLA-C HLA-DQA1
